Paper: PMC8984164
Source: Rummagene, which extracts columns of genes from supplementary tables. Genes are given as human symbols even where the study used another organism, and not in the table's order.

Column: Table3.XLSX-placenta_expeession-Unnamed_12
Caption: Click here for additional data file
Genes (17): ACOXL ALPP ARID3A CPZ CXCR6 EGFL6 FLT4 FSTL3 HBA2 HS3ST3B1 MAGEA8 MMP11 NPFFR2 PAEP STARD8 SVEP1 USP43

Column: Table3.XLSX-placenta_expeession-Unnamed_14
Caption: Click here for additional data file
Genes (16): ACOXL ALPP CPZ CXCR6 EGFL6 FLT4 HBA2 HS3ST3B1 MAGEA8 MMP11 NPFFR2 PAEP STARD8 SVEP1 USP43 ZNF595

Column: Table3.XLSX-embryo_lethality_and_abnormal-Unnamed_12
Caption: Click here for additional data file
Genes (220): AARS2 ACAT2 ADAMTS1 ADAMTS3 ADCY9 AHCTF1 ALDH1A2 ANAPC1 ANAPC2 ANKFY1 ANKRD11 ARHGAP6 ARID3A ATF1 BCL11B BCL2L11 BRD1 BRD4 BSG BTAF1 BUB1 CABIN1 CACNA1C CCNK CDC45 CDIPT CECR2 CHEK2 CLUH COL4A1 COMT CPT1B CRKL CSNK2A1 CXADR DAB2 DDX3X DGCR8 DHRS3 DLC1 DLG1 DNAJB6 DOCK4 DPH1 DUSP9 EDNRA EGFR EHMT1 EIF3B EIF4H EML1 EP400 EPHB4 EPO ERBB4 ERC1 EXT1 EYA4 FAM32A FLT4 FOXN3 GBX2 GEMIN4 GPX4 GTF2IRD1 HCCS HCFC1 HECTD1 HERC2 HIC1 HIC2 HIRA HLCS HSP90AB1 HUS1 IGF1R IGF2R INPP5K ITGA4 KDM5A KIF22 KMT2C KTI12 KYNU LAMA1 LIFR LIG3 LMNB1 LONP1 MAGOH MAPK3 MAPK9 MBD3 MED16 METTL16 MGAT1 MIMS1 MLLT1 MNT MRPL18 MRPL41 MSX1 MTG1 MYBBP1A MYH6 MYH7 MYH8 MYH9 MYO10 MYO18B NCAPG2 NCAPH2 NCBP2 NDOR1 NDUFS7 NELFB NLE1 NOBOX NOC4L NOTCH3 NSD1 NUP153 NXN OCRL OFD1 ORC1 PAFAH1B1 PAK2 PAX7 PCSK6 PCYT1A PEG3 PEX11B PEX26 PHACTR4 PI4KA PLOD3 PLXNB2 POLE POLR3GL POLRMT POM121 PPM1B PPP4C PRMT3 PTBP1 PTPRS RAD51D RALA RANBP1 RAPGEF2 RASA1 RB1CC1 RBMS1 RFC2 RGMA RICTOR RINT1 RIOK1 RNMT ROR1 ROR2 RPA1 RPS19 RRN3 RUNX1 SAFB SCARB1 SCUBE1 SERPIND1 SFSWAP SHH SLC25A1 SLC25A26 SLC2A3 SLC43A2 SLC52A3 SMARCB1 SMG6 SPECC1L SPINK5 SRRM4 SRRT STK11 STK35 STRN3 STX18 STX1A SVEP1 SYDE1 TBX1 TBX6 TFRC TIMM22 TNKS2 TOP3B TPK1 TUSC3 TXNRD2 UBC UBXN7 UNC45B VPS13D VPS37D VPS53 WDR1 WDR73 WIZ WNK1 WNT5B WTAP XBP1 XIAP XRCC2 YWHAE YY1 ZEB2 ZNF274 ZNF830 ZYG11B

Column: Table3.XLSX-embryo_lethality_and_abnormal-Unnamed_14
Caption: Click here for additional data file
Genes (230): AARS2 AATF ACACA ACAT2 ADAMTS1 ADAMTS3 ADCY9 AHCTF1 ALDH1A2 ANAPC1 ANAPC2 ANKFY1 ANKRD11 ARHGAP6 ARID3A ATF1 BCL11B BCL2L11 BRD1 BRD4 BSG BTAF1 BUB1 CABIN1 CACNA1C CCNK CDC45 CDIPT CECR2 CHEK2 CLUH COL4A1 COMT CPT1B CRKL CSNK2A1 CXADR CYFIP1 DAB2 DDX3X DGCR8 DHRS3 DLC1 DLG1 DNAJB6 DOCK4 DPH1 DUSP9 EDNRA EGFR EHMT1 EIF3B EIF4H EML1 EP400 EPHB4 EPO ERBB4 ERC1 EXT1 EYA4 FAM32A FLT4 FOXN3 GBX2 GEMIN4 GGNBP2 GPX4 GTF2I GTF2IRD1 HCCS HCFC1 HECTD1 HERC2 HIC1 HIC2 HIRA HLCS HNF1B HSP90AB1 HUS1 IGF1R IGF2R INPP5K ITGA4 KDM5A KIF22 KMT2C KTI12 KYNU LAMA1 LHX1 LIFR LIG3 LMNB1 LONP1 MAGOH MAPK3 MAPK9 MBD3 MED16 METTL16 MGAT1 MIMS1 MLLT1 MNT MRPL18 MRPL41 MSX1 MTG1 MYBBP1A MYH6 MYH7 MYH8 MYH9 MYO10 MYO18B NCAPG2 NCAPH2 NCBP2 NDOR1 NDUFS7 NELFB NLE1 NOBOX NOC4L NOTCH3 NSD1 NUP153 NXN OCRL OFD1 ORC1 PAFAH1B1 PAGR1 PAK2 PAX7 PCSK6 PCYT1A PEG3 PEX11B PEX26 PHACTR4 PI4KA PLOD3 PLXNB2 POLE POLR3GL POLRMT POM121 PPM1B PPP4C PRMT3 PTBP1 PTPRS RAD51D RALA RANBP1 RAPGEF2 RASA1 RB1CC1 RBMS1 RFC2 RGMA RICTOR RINT1 RIOK1 RNMT ROR1 ROR2 RPA1 RPS19 RRN3 RUNX1 SAFB SCARB1 SCO2 SCUBE1 SERPIND1 SFSWAP SHH SLC25A1 SLC25A26 SLC2A3 SLC43A2 SLC52A3 SMARCB1 SMG6 SPECC1L SPINK5 SRRM4 SRRT STK11 STK35 STRN3 STX18 STX1A SVEP1 SYDE1 SYNRG TBX1 TBX6 TFRC TIMM22 TNKS2 TOP3B TPK1 TUSC3 TXNRD2 UBC UBXN7 UNC45B VPS13D VPS37D VPS53 WDR1 WDR73 WIZ WNK1 WNT5B WTAP XBP1 XIAP XRCC2 YWHAE YY1 ZEB2 ZNF274 ZNF830 ZYG11B

Column: Table3.XLSX-abnormal_placenta-Unnamed_12
Caption: Click here for additional data file
Genes (41): ADAMTS3 ADCY9 ARID3A CACNA1C CECR2 COMT CRKL CXADR DLC1 DNAJB6 DNAJC8 DUSP9 EGFR EPO HSP90AB1 HUS1 IGF1R IGF2R ITGA4 LAMA1 LIFR MECP2 MED16 MYH9 NDOR1 PAX7 PTBP1 RANBP1 RAPGEF2 RB1CC1 RICTOR SLC25A1 SLC2A3 SLC43A2 SLC52A3 STK11 SYDE1 TNKS2 UBXN7 VPS53 WNK1

Column: Table3.XLSX-abnormal_placenta-Unnamed_14
Caption: Click here for additional data file
Genes (43): ADAMTS3 ADCY9 ARID3A CACNA1C CECR2 COMT CRKL CXADR DLC1 DNAJB6 DNAJC8 DUSP9 EGFR EPO GGNBP2 HNF1B HSP90AB1 HUS1 IGF1R IGF2R ITGA4 LAMA1 LIFR MECP2 MED16 MYH9 NDOR1 PAX7 PTBP1 RANBP1 RAPGEF2 RB1CC1 RICTOR SLC25A1 SLC2A3 SLC43A2 SLC52A3 STK11 SYDE1 TNKS2 UBXN7 VPS53 WNK1

Column: Table3.XLSX-19p13_3-ensg; Table3.XLSX-19p13_3-gname
Caption: Click here for additional data file
Genes (11): ARID3A BSG FSTL3 GPX4 LONP1 MBD3 MED16 NDUFS7 POLRMT PTBP1 STK11
